Paper: PMC8311660 (part 1 of 2)
Gene lists read by software from the paper's tables and supplementary files (Rummagene). Names were converted to human gene symbols, whatever the organism studied; row order is not kept.

Column: Table_4.xlsx-DEGs_in_each_subtypes-Luminal-A
Caption: between tumor and adjacent normal tissues ( Figure 1 and Supplementary Tables 3 , **4**)  Click here for additional data file
Genes (171): POLR1G BOP1 RNASE1 SRSF12 RBMS1 TRDMT1 TLR3 SECISBP2L DDX43 ADAT3 PABPC5 TDRD6 FBXO17 ZC3H12B PURA ZNF106 MRPS30 CAVIN1 CPEB1 ATXN1L JAKMIP1 STRBP SRRM3 ZNF239 DCAF13 ZMAT3 NOVA1 SMAD6 RAVER1 MRPS34 NANOS1 SIDT2 MRPL12 ENDOU DZIP1L ADARB1 MSI2 EIF4E3 THOC3 NPM2 KHDRBS3 RNASE4 ZFP36 EXO1 IPO4 RBPMS TIPARP VARS2 TDRKH BAZ2B MBNL1 IGF2BP2 MRPL13 EIF5A2 EIF4A1 MEX3A EXOSC4 ZC3H6 ADAT2 PUSL1 RBPMS2 TNRC6B RBM7 RPUSD1 NUDT16L1 EEF1A2 CWF19L2 DZIP1 ESRP2 RBMS2 OAS2 EIF3L PAIP2B RBFOX2 SNRNP25 RNASEH2A TDRD5 EIF4E1B OAS3 RBM24 YBX3 RDM1 ELAC1 PPARGC1A RNPC3 CSDC2 DQX1 ZCCHC24 ZNF579 PEG10 POP1 LSM4 INTS6L APOBEC4 BARD1 AGO4 SETD7 RAVER2 OASL CTIF ELAVL2 NYNRIN RUVBL1 BRCA1 THOC6 SPATS2 PIWIL2 GSPT2 DNMT3B RBMS3 PIWIL4 TUT4 TARS3 BICC1 CELF5 MRPS12 POLR2F GTPBP3 DDX39A MRPL53 RNASE7 PTBP2 FTO AGO3 RBM11 TDRD10 SIDT1 MAZ PABPC4L MKRN3 RRP12 SMAD9 ZC3H3 ADAD2 PUS1 LIN28A HELZ2 ACO1 MBNL3 TSEN54 AFF2 HABP4 CLK4 EZH2 INTS7 MYEF2 HEXIM2 LARP6 ESRP1 PPARGC1B OAS1 SAMD4A DHX34 PPAN NOVA2 ZFP36L2 PCBP3 MBNL2 TARS2 RBMXL1 CELF2 C2orf15 CELF3 WBP4 RTL3 RNASE2 QKI APOBEC2 ISG20 ZC3H12C ARHGEF28

Column: Table_4.xlsx-DEGs_in_each_subtypes-Luminal-B
Caption: between tumor and adjacent normal tissues ( Figure 1 and Supplementary Tables 3 , **4**)  Click here for additional data file
Genes (179): BOP1 SRSF12 SMAD4 MSI2 MEX3A PSIP1 THOC3 CELF3 ZC3H12C INTS7 TYW3 MBNL1 SNRNP25 SRSF8 TDRD6 LENG9 RBM7 MKRN3 SMG6 ZC3H6 CWF19L2 TRDMT1 ELAVL2 PIWIL2 C2orf15 OAS2 FTO CAVIN1 SIDT1 RNASEH2A MAZ AUH MRPS34 RPUSD1 POP1 DZIP1 BARD1 TARS2 APOBEC2 WBP4 PTRH2 RAVER2 OAS3 MRM1 PUSL1 TRIM56 CELF2 RRS1 INTS6L JAKMIP1 EXO1 MEX3D OAS1 METTL1 DARS2 PUS1 MRPL12 TDRKH DDX39A EIF4A1 YBX3 POLR1E PTBP2 ELAC1 PPARGC1B THOC6 BRCA1 TUT4 ZC3H12B RNASE4 ARHGEF28 EZH2 TIPARP ISG20 EIF4E1B PURA NOVA2 CLK4 PABPC4L SMAD9 MBNL3 MRPL13 HABP4 DNMT1 NPM2 CPEB1 SECISBP2L AGO4 TARS3 NYNRIN DCP1A RBMXL1 RBPMS CLK1 PPARGC1A ENDOU RDM1 DNMT3B TLR3 RNASE2 NOVA1 POLR2F ACO1 RPL39L ATXN1L ZCCHC24 KHDRBS3 ZFP36 ZMAT3 TDRD10 EEF1A2 FBXO17 PPAN SIDT2 PIWIL4 GTPBP3 PAIP2B RNASE7 LSM4 RPP21 RBFOX2 PCBP3 RBMS3 IGF2BP2 DCAF13 ADAT3 ZC3H3 SAMD4A NSUN5 BICC1 ZNF106 ANG ESRP2 PABPC5 TSEN54 NCBP2L SPATS2 EXOSC4 EIF3L RBMS2 GSPT2 POLR1G RBMS1 POLR2H MBNL2 HELZ2 NUDT16L1 OASL AFF2 RNPC3 INTS8 TENT5A RUVBL1 AGO3 QKI IPO4 MRPS23 IFIT1 STRBP ESRP1 RPL26L1 LARP6 RRP12 ADAD2 MRPS12 CTIF DQX1 ZNF239 EIF4E3 VARS2 DZIP1L RBPMS2 NANOS1 LIN28A ZFP36L2 ADARB1 RAE1 ADAT2 BAZ2B

Column: Table_4.xlsx-DEGs_in_each_subtypes-HER2
Caption: between tumor and adjacent normal tissues ( Figure 1 and Supplementary Tables 3 , **4**)  Click here for additional data file
Genes (81): JAKMIP1 RBMS2 PIWIL2 TLR3 TDRD1 DNMT3B SMAD3 PTRH2 BOP1 ZC3H12B NOVA2 CPEB2 MEX3A NOVA1 MPHOSPH6 EIF4E3 SIDT2 RBPMS2 CAVIN1 MKRN3 RBM24 OAS1 ZC3H12C PABPC5 ZNF106 INTS7 BICC1 BARD1 OAS2 ELAVL2 RNASE7 DCAF13 RDM1 OASL SAMD4A RBMS3 TIPARP EXO1 QKI DQX1 NYNRIN RNASE4 FBXO17 CELF2 RPP25 MRPL13 MRPL12 RPL39L DDX39A EXOSC4 IGF2BP3 RBPMS LARP6 PURA ISG20 ZCCHC24 CLK1 RNASEH2A ANG IGF2BP1 RAVER2 OAS3 ARHGEF28 ESRP2 LIN28A TDRD10 ZFP36L2 CLK4 EEF1A2 ACO1 FTO HABP4 POP1 AFF3 CTIF ZC3H6 GSPT2 ZFP36 ESRP1 EZH2 DZIP1L

Column: Table_4.xlsx-DEGs_in_each_subtypes-TNBC
Caption: between tumor and adjacent normal tissues ( Figure 1 and Supplementary Tables 3 , **4**)  Click here for additional data file
Genes (250): MRPL12 RPP21 TLR3 SNRPD1 SIDT1 ARHGEF28 LSM4 MARF1 OAS3 WDR36 GTPBP3 XPO5 BARD1 RPP25 CTIF DNMT3B ZC3H12C LIN28B RNASET2 ZNF579 CIRBP PWP2 ALYREF ZC3H13 CTU2 STRBP MKRN3 SNRPF ZC3H3 RNASEL SRSF12 RBMS3 TDRKH CAVIN1 ISG20 DDX39A DAZL CTU1 POLR1G ISG20L2 ADAT3 RAVER1 RRP1 TSEN54 YARS1 ELAVL3 ZC3H12B RBM24 RBPMS2 TRIM56 SEPSECS MSI1 ERN1 ZCCHC24 ZNF598 MRPL38 DCAF13 RPP40 ATXN1L TDRD3 SNRPN QKI RBM43 OAS2 RPL39L RTL3 RNASE2 CELF4 CPEB1 MTERF4 POLR2H IFIH1 LARP6 ANG RNPC3 RANBP17 THOC3 AUH RPUSD1 VARS1 ELAVL2 RBM34 PUS1 EIF4E3 EEF1E1 PNLDC1 GPATCH4 POP7 NSUN5 PIWIL2 PAN2 BYSL DZIP3 ACO1 MAGOHB EXOSC5 NUDT16 TENT2 DHX34 CLK1 URB2 SRSF5 TNRC6A TCOF1 NCBP2L RDM1 HABP4 RUVBL1 RPUSD3 RBFOX2 ENDOU EZH2 ZC3H12D SECISBP2L RNASEH2A ZMAT3 ZFP36 TDRD1 INTS7 CELF2 OAS1 NPM3 IGF2BP3 CLK4 RBPMS APOBEC2 EIF3L AFF4 HENMT1 SMAD4 CNOT6L EXOSC4 PURA MECP2 RNASE4 SNRPA1 SETD7 MRPS12 DCPS SMAD5 EEF2K CWF19L2 RPS4Y1 RPS27L ZC3H6 DQX1 RBM20 POP1 RNASE10 RNASE7 MEX3A AFF3 IPO11 ZNF239 MRPL14 SAMD4A DIS3L ZNF106 BRCA1 LSM7 R3HDM1 CPEB4 SNRPG PARP12 DICER1 KHDRBS3 RRP12 BICC1 EXO1 TRMU GTPBP4 MRPL53 WDR4 PPWD1 PTCD2 RBM5 MBNL2 INTS8 SETX PUSL1 IPO4 DKC1 BRIX1 ALKBH8 OASL GSPT2 MEX3D DUS1L PTRH2 MAZ SIDT2 TDRD12 PIH1D2 TIPARP RRS1 APOBEC3H MRPS24 TARS3 BOP1 SMAD9 BAZ2B UNKL UTP14C PCF11 CPEB3 NOVA1 AFF1 RBM38 RBMS2 IGF2BP1 FTO EIF5AL1 PUS7 METTL14 BCLAF3 MBNL3 MRPL4 SREK1 NYNRIN PAIP2B TDRD10 EIF4B MAEL DZIP1L DCP1A NOP16 WBP4 YTHDC2 MRPL13 NOVA2 SMAD3 SNRNP25 CELF5 FASTKD4 THOC6 FAM120B AZGP1 PABPC5 JAKMIP1 ESRP1 CPEB2 SMG6 TNRC6C TYW3 NOP2 KHDC1 TERT DNMT1 PPAN HELZ2

Column: Table_4.xlsx-Overlapped_62_RBPs-id
Caption: between tumor and adjacent normal tissues ( Figure 1 and Supplementary Tables 3 , **4**)  Click here for additional data file
Genes (62): ARHGEF28 NOVA2 RNASEH2A INTS7 ELAVL2 ZFP36 CAVIN1 OASL NYNRIN ZNF106 RNASE4 OAS1 GSPT2 BOP1 SIDT2 RBPMS2 BICC1 FTO CLK4 LARP6 HABP4 DDX39A EIF4E3 SAMD4A TLR3 MRPL13 JAKMIP1 RDM1 PIWIL2 MKRN3 ZC3H6 ISG20 TDRD10 RNASE7 BARD1 CTIF PURA RBMS3 ZC3H12C DQX1 ZCCHC24 TIPARP PABPC5 EXO1 DZIP1L MRPL12 EXOSC4 CELF2 OAS2 POP1 MEX3A RBPMS ZC3H12B ACO1 DCAF13 OAS3 EZH2 NOVA1 DNMT3B QKI RBMS2 ESRP1

Column: Table_4.xlsx-Lasso-15_RBPs-Unnamed_0
Caption: between tumor and adjacent normal tissues ( Figure 1 and Supplementary Tables 3 , **4**)  Click here for additional data file
Genes (15): BARD1 TIPARP FTO POP1 MRPL13 DZIP1L GSPT2 ISG20 RDM1 MRPL12 NOVA2 DDX39A LARP6 ZC3H12C EIF4E3

Column: Table_1.xlsx-1542_RBPs-gene_name
Caption: but only 1,538 RBP-coding genes are recorded and available in the TCGA-BRCA database ( **Supplementary Table 1**)  Click here for additional data file
Genes (1529): AKAP8L MRPL57 RRP1B CNP TFAM DNMT1 SNRPC FBL SRSF3 RPP40 PPIH PNLDC1 PTBP2 EIF1AY GAR1 RRP9 MRPS18A SMN1 UTP15 PTCD1 RNASEK AKAP17A REXO1 YTHDC2 IGF2BP3 TDRD1 DDX23 TSR3 EIF3H OAS2 MTHFSD SNRPN SRPRA CDC5L POLR2I RBM38 SNRNP40 RPS20 ZNF385A XRN2 WDR5 RPL12 BCLAF1 CNOT4 RNPC3 PRORP SMAD1 SF1 BZW1 IFIT2 LSM6 CNOT8 MRPL12 DDX3Y MRPL27 RPL36AL STAU2 PNO1 NAT10 NSUN2 LARP6 RRP1 ZC3H13 ZC3H12A METTL3 TDRD15 WARS1 FARSB SUPV3L1 GPATCH8 NCBP3 MRPL40 PTRHD1 POLR2G PPP1R10 CNBP PHRF1 DNAAF2 DZIP3 ZMAT3 PRDX1 PABPC3 ZNF106 SLIRP INTS9 RPL3L SETD7 SRP54 BOLL NOL3 METTL25B PAN2 ZC3H10 CCDC59 GUF1 SNRPD3 RBM23 MRPS25 ENOX2 ARL6IP4 DRG1 SNRPD2 DHX35 RPS24 GATC LIN28B PRKDC DHX9 PPIL4 PINX1 TIAL1 WDR3 RANBP6 RPS4X EZH2 SRRT MAZ CNOT10 POP4 CCDC86 PWP2 EIF4E2 PRPF40A RIOK3 EBNA1BP2 ILF2 EEF1E1 HNRNPM NUDT16 FASTKD3 TRIM25 NOVA2 LSM12 TUT4 ZC3H18 RPL41 LARS1 EDC4 MRPS28 RPS4Y1 IGF2BP1 MRPS14 RANBP2 RPS9 DNAJC21 LAS1L PRPF39 TFB1M MRPL23 RNASE6 LSM14B HNRNPA1L2 PAPOLB CELF5 AFF4 SCAF1 MRPS15 EXOSC10 PDCD4 GEMIN6 RPS13 SMAD5 PRIM1 SRPK2 CACTIN QKI IPO7 DDX60 TRMT112 EIF1 TDRD9 AQR SNRPD1 DEK RPS27L GATB DHX37 SMN2 GCFC2 NOC4L PDCD11 RBMY1D TSEN54 PRR3 CSTF2T HNRNPUL1 EIF2B4 TNRC6A SRRM3 SNRNP48 TIA1 TRMT2B ANG DDX49 RPS21 TRNT1 AGO1 SRRM4 RNF113A ADAR LIN28A CTU2 DDX4 FASTKD4 MRPL11 CPSF4 CTU1 RALY RBM14 TDRD6 SON RPL24 USP10 RBFOX2 SRRM2 RBMS3 RARS1 RPL6 DDX28 TRA2B PHF5A FASTKD1 THOC1 RC3H1 GLE1 STRBP ISG20 RNMT RPL35A CELF2 RBM27 RBM47 POLR2E NUFIP2 ADARB2 ALKBH5 RNASEH2A POLR2J3 PELO RPL3 RBM11 DZIP1 LENG9 RPL38 MRPS18B PUS10 HNRNPCL1 MRPL2 ESS2 EIF4A2 YTHDC1 RBM22 IFIH1 RNASE9 ZC3H3 RPL37A HNRNPC CHERP URB1 YARS1 DDX20 PTBP1 TRMT10C NOC3L TSEN34 RPL10L MRPS9 CNOT9 WDR43 RPL19 POLR2J SRSF7 TUFM TGS1 WARS2 GSPT1 NOP53 NOL12 DCAF13 KHDRBS1 MKRN1 U2AF1 RRBP1 TSNAX SYF2 RRP8 NARS2 MTREX ILF3 FBXO17 PABPC1 SF3B3 DHX57 TUT7 RPL11 MRPS26 PLRG1 ERI1 EXOSC6 NKRF FUBP1 CWC25 INTS8 TYW3 TNRC6B EIF4G2 MRPL58 PARP1 ZFR2 SRA1 EFTUD2 DNMT3B RNASE13 RNASEH1 ELAVL4 RPL5 RPS19BP1 FBLL1 IREB2 NUTF2 RBM15B TENT4A SLBP TRMT44 RRS1 AIMP1 GNL3L RPL13 ZFC3H1 MRPS16 U2AF2 MRPL10 CNOT6L PLD6 CSTF2 MIF4GD HELZ BAZ2A HNRNPUL2 CPSF1 SRSF10 PYM1 SCAF8 ZCCHC9 RPS6 SECISBP2L CHTOP TRMT11 HNRNPD NOC2L CALR3 MRPL51 PPAN NR0B1 SBDS DAZ3 RPS5 RBM18 MATR3 POLDIP3 CLP1 RBMX IPO13 ELAVL2 RBM12B RANBP17 WRAP53 NOL7 TARBP1 ESRP2 RBM4 N4BP1 RBFOX1 TYW1 SUGP1 DIMT1 SNW1 ZCCHC13 RBM48 CPEB3 RRP7A RPL29 NOM1 PAN3 NPM3 SNRPB2 EIF3M SMG1 SNRNP200 SLC4A1AP CPSF3 IPO8 RBMY1F SF3B5 RBM12 TLR3 INTS6L ZC3H12B NXF3 GTPBP1 ATXN1L RTF1 PABPC1L2A MRPL16 FXR1 ZFP36L1 RPS3 BCDIN3D DIS3L2 TTF2 ZCCHC3 FYTTD1 SUPT4H1 RPP25 NIFK CALR RBMS1 TRMT61A METTL2A NUP153 FTO YBX1 RBM28 PRPF19 UNKL MRPL14 TSN AGO3 TDRD7 SUGP2 GTPBP10 PABPC1L2B EEF2 ADAT1 XPO1 OAS1 ZC3H7B PQBP1 SNRNP35 RPS3A SRSF6 POP1 DDX46 RNASE11 MRPL34 CD2BP2 CAPRIN1 PRPF4 MEX3D SRSF5 MTPAP DDX60L SRP19 NPM2 MAEL GFM2 CEBPZ RALYL RPS19 MRPS21 GEMIN4 PAIP2B TLR8 PCF11 NANOS2 TDRD10 MRPL9 R3HCC1 PDE12 CLK1 ESF1 RPSA DHX36 QRSL1 TENT2 MRM3 DDX54 TLR7 MAGOH MTRF1 VARS2 RBM6 CAPRIN2 SEPSECS SF3B4 TDRD12 RBM8A DHX29 SURF6 SPOUT1 EMG1 PDCD7 RPL32 TOP1 CELF4 AKAP1 MEX3C PRPF8 SFPQ SRSF8 ZNF622 NOL10 PRPF38A RNASE10 BCLAF3 XRCC6 ZGPAT EIF2A IFIT5 IFIT1 SETD1B LARP7 SRP68 FAM120A EIF3C CDK9 GTPBP4 MEX3B TNPO2 TENT5A XPO5 RBM39 METTL5 RPL36 EWSR1 UTP6 ZC3H15 CLK3 NOL6 ZNF473 PRPF6 FRG1 SRSF12 SUPT6H IFIT1B CRYZ MRPL36 DDX24 SPATS2 GTPBP3 NMD3 ADARB1 RNF113B PNRC2 FUBP3 CSTF1 DDX41 RUVBL1 DND1 LSM7 ENDOG DYNLL1 TNPO3 CCNT2 PPIE CARHSP1 DGCR8 DHX8 ZC3HAV1L PTGES3L-AARSD1 RIOK1 NOB1 FASTKD2 ZC3H14 GNL1 DUS2 RO60 PTCD2 EARS2 GFM1 MRPS22 R3HDM2 RPL9 RPF2 MRPL30 XAB2 NOLC1 SART3 PSPC1 CPEB1 EIF4ENIF1 RIDA EIF2B5 NOP16 EXOG NGDN SNRPG MRPL4 NSUN5 RARS2 PTRH1 SMG9 NELFE SNIP1 SMG5 MTG1 WBP4 NUDT16L1 APOBEC3G THRAP3 RNASE4 YTHDF1 RBMY1B KGD4 DRG2 DIS3 PURG NOP9 DDX21 AUH IMP3 FUS TSLIG3C INTS5 EEF1A1 RBM24 RPL23 RPS18 SECISBP2 PSMA6 MRPS7 CASC3 ZCCHC8 RBM3 MRPL32 DDX5 DDX19A DDX6 GSPT2 BYSL MKRN3 ZCCHC2 MRPL20 IGF2BP2 ERI3 EIF4A1 ZC3H4 DHX15 NOP58 MRPL39 BRCA1 PURA RTCB MRPL21 ZC3H7A CWF19L2 INTS7 RBM25 KHDRBS3 NCBP2L METTL2B TRA2A MRPL41 CNOT6 RPL26 DCP2 DDX53 DDX27 SAMHD1 SETD1A ACO1 NUFIP1 VARS1 APTX SIDT2 PAIP1 RPUSD1 DDX51 UBTF MRPS31 TRUB1 SYNCRIP HNRNPK NOL9 FARSA SRFBP1 MRPL45 DZIP1L QTRT1 PAPOLA GTPBP2 HNRNPA0 EEF2K RBM45 APOBEC4 ELAVL3 HEXIM2 RPS10 AARS1 PTBP3 TRMT1 GRWD1 CWF19L1 EXOSC8 MOV10 DROSHA RBPMS SMAD2 MBNL2 MRPS35 ZNHIT6 IFIT3 CPSF2 TOE1 MRPL43 DCP1B RNF17 YTHDF3 RPS23 EIF4E3 MSI2 RBMS2 PABPC4L PNN EXOSC9 RPUSD2 PARP12 TBL3 LSM5 DKC1 PRPF3 SETX CNOT2 RSL1D1 PABPC5 NAA38 HNRNPA3 APOBEC3H TIPARP RPS28 LARP4B ZCCHC7 PEG10 ALKBH8 RPL10A RNASE8 STN1 TCERG1 CMSS1 POLR1G EIF2S3B EIF4H SAMD4B CAVIN1 SCAF4 ABCF1 RNASEH2C RPS4Y2 EXO1 RPL21 NXF1 RPS2 RPL22L1 RBM43 THG1L LUC7L3 MRPL42 FAM120B PIH1D2 RPL35 LSM4 RPS29 RPL7A KHDC1L MRPL46 ENDOV FMR1 TARS1 KARS1 PUM2 CELF6 RPL17 RAN NOCT RPL39 THUMPD3 GPKOW RPL7L1 SAFB TARBP2 NXT1 PRPF38B DHX58 NONO ELAC2 ATXN2L ZCRB1 SFSWAP SAMD4A UTP14C RBBP6 CELF1 RBM26 EIF2S1 MRPS5 MTRF1L PIWIL1 INTS1 RBM20 SRSF9 XRN1 GRSF1 U2SURP ZC3H12C RTL3 PSIP1 TOP3B PABPC4 CPSF6 SMAD7 GPATCH1 TST CPEB4 STAU1 CARS1 DDX56 HNRNPH3 NSRP1 MARS2 EIF2B3 DUSP11 MAGOHB IPO11 ERI2 EIF5B TRMT10B LARS2 DDX25 NOP2 MRPL17 RPF1 HNRNPF LUC7L2 DXO CELF3 MYEF2 RIGI TRMT61B TARS2 HNRNPDL INTS2 ZCCHC17 DENR ZC3HAV1 RPLP1 GNL2 TSEN2 CWC15 SWT1 EIF3L PPIL3 KIN PUS7L DDX19B SF3A1 SUB1 PCBP3 HNRNPR NXT2 DIS3L RBM4B CNOT11 MRPS34 EXOSC4 SLTM RBMY1A1 TRMT1L ZCCHC14 ATXN1 SUZ12 RPL28 MRPL18 RBMXL3 PUF60 FARS2 DUS1L MKRN2 BOP1 RBM5 DDX3X RBM17 USP39 PRP4K THOC2 EIF3CL ZC3H6 ZC3H11A LSM3 TXNL4A SF3B6 CMTR2 FAU NFX1 MRPS33 SIDT1 EIF2B2 RRP15 ZNF579 ZC3H8 INTS10 PAIP2 RPS11 EIF2AK1 ZNF598 ALYREF TSR1 METTL1 TRIT1 CIRBP AAR2 U2AF1L4 YTHDF2 EIF5A RPUSD4 RNASET2 TNPO1 CCAR2 FTSJ1 YBX3 RPS27 MBNL1 EXOSC2 TCOF1 HINT3 ERN2 TARDBP WDR12 ACIN1 SKIC2 LUC7L ADAT3 SRSF1 INTS11 NSUN7 AGO4 RPL8 DDX42 UTP20 SF3A3 REXO4 DCPS SYMPK POLR2J2 MRPS24 NOVA1 RNASE12 TRIM56 HDLBP DDX55 MRPL53 POP7 PUM3 EIF4G1 DDX18 CRNKL1 THOC5 PAPOLG DHX32 EEF1AKMT2 EIF4G3 SMNDC1 ADAD1 RNH1 SF3B1 UBA52 MRPL28 RPLP0 WDR46 MBNL3 SNRPA SERBP1 RDM1 APOBEC1 RPL18A RBMY1J ZNF638 DDX17 PURB SNU13 UPF3A CDC40 RPP25L A1CF EIF4E MRPS23 REPIN1 TNRC6C GEMIN2 EIF3A LUZP4 STRAP CPEB2 GEMIN8 MRPL22 MRPL15 LARP1 TEFM C1D SRP9 TDRKH SPEN DAZ2 EXOSC3 UTP11 NCBP2 AFF2 RCL1 NAF1 UBAP2 RBM46 TDRD3 CWC27 PIN4 NANOS3 C11orf68 MAK16 PABPC1L HNRNPU MRPL55 RPL4 DCP1A RC3H2 RUVBL2 BMS1 MRPS2 ETF1 SNRPB URB2 ZFP36L2 MRPS18C TRPT1 KAT8 RPP21 PIWIL4 RBPMS2 MRPL37 ZC3H12D SMAD6 IARS1 RPL39L OASL EIF2B1 DUS4L UTP23 NXF2B EIF1B TYW5 DUS3L DICER1 TRMT10A OAS3 HABP4 API5 RPS17 SNRNP27 RBMX2 EXOSC5 CDK5RAP1 SRP72 DARS1 PSTK MRPS12 ANKRD17 XPOT DDX39A MRPL35 POP5 PTCD3 RPS26 TSR2 TYW2 POLR2D TSFM BUD13 PUS1 GAPDH HTATSF1 KHSRP RBM10 SHQ1 IPO5 SRRM1 HARS1 G3BP2 RNPS1 GNL3 TDRD5 MTERF4 UTP18 PHAX ABT1 TRNAU1AP TUT1 NANOS1 DHX16 SARNP DDX1 CARS2 UBA1 TFB2M SMG6 NSUN4 NCBP1 SREK1 RSRC1 RP9 IMP4 EIF2AK2 MEX3A ISG20L2 POLR2H RPL7 APEX1 SNRPA1 RAMAC CNOT7 LRRFIP1 DHX33 MRPS17 TERT FAM120C EIF2AK4 GEMIN5 MTFMT UBAP2L ESRP1 AFF1 PA2G4 PPARGC1B EEF1B2 DBR1 LARP4 ZC3HC1 MRPS11 RPL18 RNASE2 POLR2K GEMIN7 CTIF AZGP1 FIP1L1 SSB ELAVL1 RPS14 TRIM71 C1QBP PUS3 DNAAF6 DDX47 EIF5 DAZ1 CSDE1 FASTK RPL27 INTS4 EIF3K RPL14 CPSF7 ZRSR2 RPL23A SMG7 YRDC RBM15 MEPCE HENMT1 KPNB1 PATL1 RPS7 DAZ4 PIWIL3 IPO4 PPWD1 DHX38 RBM7 ZCCHC24 TAF15 POLR2B RPL37 EED DAP3 ZNF346 CSTF3 EIF2S2 RBM19 HNRNPA1 MRPL54 ZRANB2 PUS7 IARS2 EIF5A2 MPHOSPH6 HNRNPL TARS3 PSMA1 NSUN3 MTIF3 INTS12 SNRPF MTRFR NUDT21 YARS2 BARD1 ABCE1 UPF2 ASCC1 AFF3 RPL15 NOP56 CPSF4L LSM11 EIF3I LSG1 BICC1 ZNF768 PTGES3 EIF5AL1 CCAR1 UHMK1 INTS3 REXO2 MRPS30 DDX52 BZW2 RPS8 NOA1 MSL3 EIF4E1B APOBEC3F ZMAT2 RNASE3 URM1 AIMP2 LRRC47 FDXACB1 DDX59 THUMPD2 TRMT6 QTRT2 DNTTIP2 TRMU SMG8 EIF1AD CSDC2 CNOT1 SF3A2 EIF3J SNRPE PRPF40B ZNF326 LSM10 PABPN1 MRPL48 PUSL1 BAZ2B PIH1D1 HELZ2 DAZAP1 HNRNPAB THUMPD1 DAZL TRDMT1 XPO4 MRPL13 FXR2 RPS25 ERAL1 MOV10L1 APOBEC2 NYNRIN AKAP8 RSL24D1 R3HCC1L RNASEH2B ERN1 NOL8 RAE1 WDR4 EIF2AK3 SAFB2 POLR2A DNAJC17 RBM42 RPP30 ANGEL1 GPATCH4 TRMT5 CLK4 TAF9 ARHGEF28 UTP3 SCAF11 PARN ZNFX1 SNRNP25 RPS15A MRM2 SMAD3 AARS2 TRMT13 SARS2 DDX43 RRP36 SF3B2 ALKBH1 TSEN15 RNASE7 MRPS10 NIP7 MRPL1 DDX10 RPL10 SNUPN PPRC1 SRSF4 PRPF31 ZFP36 DYNC1H1 MSI1 RBM44 SND1 HARS2 RBMY1E EEFSEC EIF2D EXOSC7 NSUN6 LSM14A TEX13A SAP18 UTP14A RAVER2 MRRF SUPT5H ANGEL2 DDX39B NOP10 NSA2 FASTKD5 WDR36 RNASE1 PNPT1 TFIP11 PRKRA USB1 CANX UPF3B ANKHD1 PUM1 YBX2 IPO9 EIF4A3 BRIX1 AARSD1 UPF1 NOP14 NOL11 RPP38 LARP1B POLR2L AGFG1 MPHOSPH10 SPATS2L TPR G3BP1 MRM1 HBS1L HNRNPH1 POLR1E CNOT3 RBM41 DARS2 MRPL38 RPS16 R3HDM1 KRR1 AEN PTRH2 NHP2 RAVER1 RPLP2 MRPS6 RBMXL2 L1TD1 POLRMT ADAD2 POLR2F EIF1AX NUCLEOLIN PABPN1L UNK FTSJ3 RBMXL1 NPM1 DHX30 RPP14 GTF2F1 MCTS1 RPL34 LONP1 RRP12 HNRNPLL MRPL49 SRSF11 TSLIG3B RPL36A KHDC1 MTO1 SMAD9 SNRNP70 ISY1 LSM2 C2orf15 RPS12 ASH1L CMTR1 ZMAT5 NARS1 THOC6 SMAD4 MRPL52 RPL22 TRUB2 MRPL44 CLASRP DQX1 ENOX1 MRPL19 EIF4B RBM33 SLU7 MVP LRPPRC TXNL4B XPO7 EIF3D JAKMIP1 LRRFIP2 TSLIG3A NUP42 PIWIL2 EEF1D ZFR SRP14 MRTO4 RPL27A AGO2 TENT4B MTIF2 RPL31 GTF3A EPRS1 CLK2 XPO6 ATXN2 KHDRBS2 MRPL24 WDR83 SKIC8 RIOK2 DHX34 EIF3E CWC22 TRMT2A HEXIM1 TEP1 RTCA PPP1R8 EEF1G DDX31 THOC7 EXOSC1 MRPL47 RNGTT RBM34 EIF6 RPL30 DHX40 EDC3 PES1 SART1 ENDOU HNRNPH2 PARS2 LSM1 MRPL3 SRBD1 PRPF18 METTL14 RNASEL HEATR1 PARK7 KHNYN ADAT2 DALRD3 PCBP1 ZNF239 THOC3 EIF3G LCMT2 RPL13A PATL2 PARP4 TRIM21 IGHMBP2 PCBP4 MECP2 RPUSD3 RPS27A PPARGC1A MRPS27 CCNT1 HNRNPA2B1 PCBP2 EIF3B INTS6 RBFOX3 NXF2 ELAC1 SSU72 SRSF2 EEF1A2 DDX50 RPS15 MARF1 MRPL33 MRPL50 FCF1 RPL26L1 EIF2S3

Column: Table_1.xlsx-1542_RBPs-gene_id
Caption: but only 1,538 RBP-coding genes are recorded and available in the TCGA-BRCA database ( **Supplementary Table 1**)  Click here for additional data file
Genes (1474): AARS1 APOBEC3G PTGES3L-AARSD1 RIOK2 SRSF2 UBTF PUM2 POLR2F MEPCE TERT NSUN7 DIMT1 MRPS30 PABPC1 FASTK POLR2H DHX29 PABPC4L RC3H2 SF1 RPS24 SNRNP27 FASTKD1 SRSF4 ASH1L RBM24 TDRD9 SMG6 SYNCRIP RPS3A EDC3 ZNF385A USB1 LSG1 SUGP2 MKRN2 EIF3G RBM34 NSUN4 EXOG SRSF11 ENOX2 SSU72 PDCD4 INTS9 LARP1 DDX59 MRRF ZCCHC24 RBPMS2 GEMIN5 MRPS31 GNL2 UNKL ERI1 ZNF768 RPL10 RPL7L1 TDRD3 ZRANB2 URM1 MRPL11 PIH1D1 METTL5 TRIT1 TIPARP HEXIM1 ZC3H6 MRPL23 DHX9 RPUSD4 RPP40 RPS5 TDRD6 DDX54 TRA2B GCFC2 PAPOLA YTHDF1 THOC7 RNF113A MRPL14 MRPL50 PARK7 SRPRA MRPL39 HTATSF1 RP9 MBNL1 BAZ2B RPS27L EXOSC3 R3HCC1L ESS2 KARS1 FMC1-LUC7L2 RPS27A MRPS33 MAGOHB RBPMS RPL9 RPL13 SNW1 ZNFX1 RPS17 GPATCH8 INTS5 DDX39A ZC3HC1 TFB2M RNPS1 NXT1 AARS2 EEF1B2 TUT4 HEXIM2 NXF3 YTHDF2 CWF19L2 PUS7 GATB MRPL47 YARS1 ADAT1 RPL34 REXO4 EXOSC4 PUF60 CASC3 FARS2 PTCD2 PNPT1 EFL1 APOBEC2 MARS1 NUDT16 RPL39 WDR4 METTL1 EIF3E NANOS2 USP10 RPL41 DAP3 MRM2 ZC3H7B SETD1B NAF1 IFIT2 PAN3 IGF2BP3 QRSL1 MBNL2 PTBP1 TRPT1 MCTS1 MRPL24 IGHMBP2 PRPF18 SUPT5H DDX56 RBM38 CHERP STRAP EIF2AK1 HNRNPUL1 ERN2 EIF3H MRPL27 RNASEH2C NPM3 SCAF1 RBM15 UBAP2 TENT5A RPS11 DALRD3 DNMT1 HENMT1 DHX37 TSFM AKAP17A PWP2 SAMD4B UTP3 EIF5B MSI1 RNASE3 AEN LRPPRC PABPC4 ADAT2 EIF4A3 NOL7 MTERF4 RPL35 ANKHD1 CPSF2 RNASEH1 MTIF2 METTL14 SARNP AAR2 HNRNPA2B1 RPL38 NUTF2 G3BP1 ANG L1TD1 TENT4A EIF3M FASTKD2 LSM4 INTS1 CLK4 RPLP1 FARSB RNASE2 CELF3 MRPL13 RPS19 RCL1 RBM46 PELO POLR2L UTP14A TSLIG3A SRSF12 TARS3 UPF3A TDRD10 TARDBP CMSS1 EIF3J RPL3L TSR1 EIF2B5 EIF3K DUS1L HARS2 TIAL1 RPS14 G3BP2 APEX1 RPSA QARS1 SRRM4 NOP58 POLR2K CCNT1 TRUB2 RPL24 GTPBP3 MRPS34 NOB1 CDC5L RPP38 SRSF1 U2AF1L4 MRPL15 TOE1 SRSF3 DDX4 RPL36 IPO4 RPL10A NOM1 DDX47 RAVER1 RPUSD1 EIF2B1 RPS23 DDX41 PURG ZGPAT ELAVL3 EEF1D SRP19 RBM42 IPO7 SRSF5 TNRC6C NOVA2 R3HDM1 ENDOU PHAX EXOSC9 EDC4 TRIM71 PRPF8 THUMPD1 SNRNP40 ZC3H8 YBX2 CAPRIN2 RBM6 SMAD3 NOP56 TSEN54 EIF4G2 PRPF39 ZNF346 RBM4B PYM1 OAS2 QTRT2 PARP4 LUC7L3 AARSD1 NOP2 SNRNP48 HNRNPH1 INTS10 TRMT13 MRPL57 SNRNP35 RPS6 DDX28 AGO4 YRDC MTHFSD TSEN2 ATXN2L LSM7 USP39 NOP53 RALY CLASRP ABCE1 U2SURP ESRP1 HELZ2 RPL27 MRPL42 UHMK1 CNOT4 INTS3 RRP36 PAPOLG RBM14 FUBP1 SNU13 EXOSC1 ZNHIT6 NUFIP2 EIF1B MTRF1 EIF5AL1 KHDRBS2 LSM6 EIF2AK2 DDX60 MTPAP MRPL18 CTU2 SNRPA SNRPD3 PCBP1 THUMPD3 DNTTIP2 RIOK1 EWSR1 PNN HDLBP LUC7L NSUN3 UTP6 SARS2 IPO9 KGD4 NIP7 EIF2AK3 TRMT11 HNRNPH3 MRPL35 NOP10 SMN1 RIOK3 U2AF2 AGO2 MTREX RPS4Y1 DAZ1 SNRPD2 PRP4K RPLP2 SART1 CSTF2T PAIP2 MRPS28 RPLP0 RANBP6 FAM120B ENDOV RRP7A RPL13A DYNLL1 PIWIL3 PPIL3 MRPL16 SRRT RPL37A SF3B6 ELAVL4 SAMHD1 INTS12 FAM120A TEP1 JAKMIP1 SMG9 PTCD3 ADAD2 RPS13 NOL3 SCAF8 NSA2 SF3B3 DGCR8 SRP68 RPS3 MRPS11 PAN2 MAZ PHF5A ADAR TUT1 EIF3D CANX TOP3B MRM3 GFM1 SUPT6H SMAD7 YBX1 CALR3 POLRMT RALYL UTP18 RPL31 FAM120C DEK SFPQ MRPS23 ZC3HAV1L MIF4GD ALKBH5 PPP1R8 EXOSC2 TPR RBMS2 LARS1 EIF2S3B HNRNPL INTS11 RBMX2 SREK1 CPSF1 TSLIG3C DKC1 DNAAF6 EIF5A2 RPL36AL ZCCHC9 HNRNPA3 EIF3B DDX46 OAS3 EIF1AD ZC3H14 PTBP2 DAZ3 PA2G4 LARP6 PRPF38A AUH PPIE AFF3 DDX3X ZMAT5 C11orf68 IREB2 TYW2 LARP1B RBM11 ZNF473 EXOSC8 TRNAU1AP METTL3 SLBP SRSF6 TDRD15 SUB1 CNOT3 DDX10 NUFIP1 RBMY1J PRORP RPUSD2 NSUN2 TRMT10B BAZ2A NOL6 RBM18 TTF2 RBM44 SNRPC RBM39 TSNAX SNRNP25 LSM11 NPM1 RNASEK PAPOLB RO60 CIRBP UPF1 DBR1 RPL22L1 NIFK EIF2A RPS28 RUVBL2 RBM10 CLK1 POLR2J2 UTP11 SF3B5 TRIM21 EIF2S2 RBM20 GTPBP1 TRMT61B SNRPE RPL23A NOP14 PATL1 DRG2 RNASE12 SETX TST PPARGC1A MRPS2 PUM3 PRPF4 DIS3 ZFR2 RBM7 DICER1 TRIM25 TXNL4A SNRPN ANGEL2 IFIT1B MRPL43 HNRNPK IFIT1 GTPBP4 IFIT5 TRNT1 MRPL58 RANBP2 EIF2B4 MTO1 TRUB1 RRP12 ABT1 NUP42 HNRNPA0 PTRH1 KIN RBM12B INTS2 SLU7 DZIP3 HINT3 NUP153 SUZ12 SEPSECS EBNA1BP2 POLR1E LARS2 RPS2 SLTM PUM1 PEG10 MATR3 FASTKD3 TRMT1 SECISBP2L RPL37 PSTK PRPF6 EIF4E2 MAK16 TSN STAU2 FASTKD5 CALR EIF4ENIF1 POLR2B THOC5 ZC3H12D RRP15 GEMIN4 CPEB2 TSLIG3B KAT8 PARP12 APOBEC1 MOV10 NOC4L PPIH MRTO4 CCAR1 TARS2 CLK3 RBM17 NOL11 PCBP4 EEF1AKMT2 UNK NSUN6 API5 PNLDC1 SMNDC1 MRPL12 HNRNPUL2 NARS2 HBS1L UTP15 MRPL22 AQR EIF2S1 GPATCH4 RBMXL2 NMD3 NR0B1 MRPL54 RBM19 LARP4 RBM22 POLR2A MTRF1L APOBEC3H MRPL21 MRPL2 NCBP1 SNRPB2 KPNB1 RPL29 XPO7 PCBP3 SPATS2 PQBP1 TCOF1 PUS1 EIF4E3 UPF3B EEFSEC DDX21 ENDOG MYEF2 TUT7 SND1 NSRP1 RPL11 RBMY1E MRPL44 RBFOX1 MRPL34 DAZ4 DZIP1 PTRHD1 POP1 EFTUD2 FYTTD1 LIN28B REXO5 RBBP6 CCNT2 RNGTT CTIF CWC22 MTRFR LIN28A RPL15 MBNL3 TYW3 MRPS6 ADAD1 DDX53 MRPS27 DIS3L2 CRYZ NUDT21 INTS4 THUMPD2 RRBP1 TDRD1 RAE1 PRKDC CPSF4 DDX18 BUD13 RBMY1A1 DNAJC17 YTHDF3 EEF2 PSMA6 WRAP53 TRMT1L GTPBP10 HNRNPF PTGES3 ACIN1 SMG5 PABPN1 DCP2 ZNF638 RBM12 AZGP1 PATL2 IGF2BP2 PAIP2B EIF5A RBM3 DDX42 MECP2 ZC3H12B SBDS MRPS22 ZC3HAV1 RPS15 MRPL48 APOBEC4 CWF19L1 MRPS15 DENR SARS1 WDR3 TRMT61A CMTR2 PDCD11 SMAD2 THG1L NKRF MKRN1 WDR83 SMAD6 DDX60L RPF1 RPL30 ZC3H13 KRR1 DAZAP1 NOVA1 MRPL30 DHX34 RBM4 EIF3I SCAF11 PPRC1 MRPL9 NAT10 WDR12 RC3H1 ALKBH8 TSR2 RRP1 SNRPG MRPS7 TBL3 RBMXL3 DDX20 LARP4B RNH1 RPL19 EPRS1 RBMS1 XRN1 EEF2K EIF1AX SYF2 MRPL1 RPS15A EXO1 EIF3CL TLR8 MAEL POLR2G ZNF239 MRPL49 ZC3H15 MRPS35 DDX25 TDRD12 GEMIN2 SNRPF SRPK2 CPEB4 TRMT44 PURA DDX50 SRRM2 RBM23 ARHGEF28 QKI HNRNPC ZCCHC8 SNRPD1 EIF2B3 MKRN3 TRMT10A SETD7 XAB2 CNOT9 RAMAC TARBP1 MRPS5 CNBP EIF1 PABPC5 SERBP1 ESF1 MRPS18C UPF2 RPL10L RNASE6 DAZL KHDRBS1 DUS4L FIP1L1 DHX35 IMP3 MARS2 TLR7 MRPS16 RAN C1D EEF1E1 CDK9 MRPL51 MEX3C DNAAF2 THRAP3 THOC6 LSM8 RPL26L1 RPS10 RBFOX2 RUVBL1 DDX43 AGFG1 TENT2 RNMT RPP25L METTL2A NUCLEOLIN RPS26 DDX51 CNP LSM12 POLR2I UBA52 XPO1 RPS19BP1 MRPL20 ELAC2 BCLAF1 ZCCHC17 CARS2 AKAP8L CNOT1 METTL25B ZC3H4 IPO8 TNRC6A MTFMT PPIL4 RPS27 BARD1 NOL9 EXOSC7 RBMY1B AGO1 MRPS26 SMAD1 FASTKD4 MSI2 XRN2 PCF11 PTRH2 DDX23 STAU1 PDE12 MOV10L1 MRPS24 NOL10 RARS1 DHX30 PRPF40A HNRNPH2 SNRNP70 NUDT16L1 CDK5RAP1 ALYREF C1QBP RNASEH2A ISG20L2 CAVIN1 URB1 MRPS18A RPS20 SRSF9 RPS12 RNASE8 RPP25 CD2BP2 ESRP2 FXR2 CNOT6L TYW1 RBM45 CTU1 HNRNPM CPSF3 DHX33 SON AKAP8 NONO SAP18 TARS1 PHRF1 SPATS2L POLR2E MRPL46 RBM25 TRIM56 EED ARL6IP4 DHX8 DZIP1L POLDIP3 LRRC47 UBA1 WDR43 ETF1 WARS2 IPO11 PRPF19 XPOT SNIP1 DDX17 MRPL53 SRBD1 SCAF4 MRPL4 TCERG1 MRPS14 POP5 POLR1G AK6 WDR5 ADARB1 CELF6 THOC2 RPS9 EIF4A2 RPP14 RSL1D1 RBMS3 EIF2S3 ZFP36L1 LAS1L ANKRD17 DHX38 DARS1 SF3A3 MPHOSPH6 EIF4E1B TGS1 SHQ1 AFF4 GSPT1 SNUPN RNASE13 HNRNPU DNAJC21 RPL22 YTHDC2 ANGEL1 TRMT6 SF3B1 GAPDH CELF5 TFB1M REXO2 FUS ATXN1 SWT1 RSRC1 DCP1B AIMP2 ZCRB1 HARS1 SMG1 SFSWAP PSMA1 POLR2J RPL23 KHNYN SIDT2 DDX24 ADARB2 RTL3 NOC2L HABP4 SMG8 MPHOSPH10 DCPS FTSJ3 EXOSC5 SMAD4 ZC3H10 ZMAT3 BOLL FARSA RPUSD3 EZH2 BZW1 WDR36 AIMP1 NHP2 RNASE1 CSDC2 ERI3 PARS2 RPS21 URB2 SLIRP RPL4 POLR2D ZRSR2 PUS10 TRMT2A UTP23 SECISBP2 TRMT5 GLE1 FAU ATXN1L PIN4 ACO1 GEMIN6 DRG1 LSM5 NARS1 EIF2AK4 TXNL4B ZFP36 RBMY1D IARS2 NFX1 CHTOP INTS6L SMAD9 GNL3 MRPL55 EIF2D POP4 RBM48 CLP1 NOP16 AGO3 APOBEC3F LCMT2 DDX3Y RPL14 ZC3H7A ZNF326 RPS4X MRPL40 NXF1 IGF2BP1 DYNC1H1 TSEN15 GATC NOP9 CSTF2 ASCC1 MRPL36 DDX55 NCBP2 INTS7 FBLL1 CARS1 SF3A2 TYW5 IPO5 MTIF3 TOP1 MRPL17 MRPL3 RPS7 PSIP1 NANOS3 RPL35A DARS2 MRPL52 EIF2B2 PTCD1 PRPF38B TRA2A SRRM1 KHDC1 CNOT7 BCDIN3D HNRNPAB BMS1 PPARGC1B CELF1 QTRT1 ZFC3H1 MRPL38 ZMAT2 PUSL1 EIF3C WARS1 RPS8 CEBPZ ISY1 GEMIN7 KHSRP PPWD1 AKAP1 NXT2 FBL SMAD5 RNASE7 DIS3L MARF1 PES1 DCAF13 CCDC59 TRMT2B BZW2 CLK2 NCBP2L GUF1 NOA1 PRKRA TARBP2 AFF1 CSTF3 CMTR1 PURB GRSF1 RNASEL BYSL CELF4 U2AF1 EIF4B PABPC1L ALKBH1 SAFB R3HDM2 EIF4G3 BCLAF3 TEFM CSTF1 CWC27 RPS29 NYNRIN SF3A1 SRP14 ENOX1 CCAR2 PAIP1 WBP4 RPL12 NOCT ZC3H11A NPM2 DND1 FTO CPEB3 RBM5 INTS6 TNRC6B EIF4G1 LARP7 PABPN1L MRPS9 XPO5 MRPL19 GNL3L LSM10 RNF17 IFIT3 SRP54 RPL8 N4BP1 TNPO2 MRPS10 PLD6 MVP TLR3 MRPS17 RARS2 TSR3 PRPF31 ILF3 YARS2 DHX40 RPL5 MRPL10 ERN1 NGDN TFAM PIWIL4 TRMU ELAVL1 RRP8 HEATR1 SF3B4 CPSF6 FCF1 OASL CELF2 EXOSC10 UTP20 KHDRBS3 DHX36 PRPF40B RBM41 GPATCH1 MRPL33 SPOUT1 DROSHA SLC4A1AP MRPS12 CRNKL1 SSB EIF1AY GFM2 SKIC8 SNRPB ZNF579 PSPC1 RPL7 CAPRIN1 TENT4B RNASE11 DDX31 DUS3L MEX3B INTS8 MEX3A DDX1 SAMD4A RPL21 ILF2 R3HCC1 LRRFIP1 ZFR CDC40 RPS16 TFIP11 DUSP11 GRWD1 EIF4E RRP1B SART3 NANOS1 PABPC3 HNRNPCL1 PPAN ELAVL2 BOP1 ZCCHC13 PLRG1 THOC3 NSUN5 UTP14C ZC3H12A LRRFIP2 NCBP3 RPL17 PRDX1 LSM3 TDRKH RPL26 NOC3L DDX49 BRIX1 TSEN34 REXO1 CNOT8 SUPT4H1 ZCCHC14 HNRNPA1L2 EIF3L RPL18A XPO6 NOL8 MSL3 FUBP3 ZFP36L2 PIWIL1 RBM33 EIF3A EIF5 RBMX RNASEH2B PARN SUGP1 SRFBP1 EXOSC6 EARS2 TRMT112 MRPL32 GTF3A GTF2F1 FMR1 XPO4 DUS2 ERAL1 NOLC1 CNOT2 ZNF598 SYMPK SNRPA1 HNRNPDL SMN2 IMP4 SPEN NAA38 TRDMT1 SETD1A CARHSP1 FXR1 OAS1 PNRC2 RRS1 SRSF7 REPIN1 CCDC86 RPP30 HNRNPLL IPO13 MRPL28 ZC3H3 GAR1 ADAT3 PTBP3 RPL32 DHX57 MEX3D RANBP17 SUPV3L1 ZNF106 STN1 HNRNPR RSL24D1 PINX1 RNF113B CNOT6 XRCC6 CPEB1 SNRNP200 RNPC3 WDR46 RPL39L RBM26 RTCA EEF1A1 STRBP TNPO3 HELZ RAVER2 PARP1 BRCA1 ZC3H12C ERI2 RBM28 LSM1 RBM47 YBX3 TRMT10C GEMIN8 RIDA ATXN2 IFIH1 CNOT10 SMG7 CPSF7 RNASE4 RTCB IARS1 TDRD7 RBM43 MRPL41 RPL6 MRPS25 RPL18 DHX32 RBM27 SRP9 MRPL37 ZC3H18 RPS25 RNASET2 DNMT3B RIGI THOC1 GARS1 SAFB2 TUFM POP7 A1CF DAZ2 VARS2 METTL2B APTX ELAC1 ZNF622 PIWIL2 PDCD7 NXF2B CSDE1 RPL3 EIF6 EEF1G LONP1 RTF1 RRP9 CNOT11 RNASE9 PNO1 TIA1 SIDT1 MAGOH PUS7L SF3B2 PRIM1 RPF2 RPL27A TNPO1 ISG20 RNASE10 RBMXL1 EEF1A2 TDRD5 GTPBP2 DDX19A HNRNPD HNRNPA1 CACTIN RBMY1F PUS3 DHX15 BICC1 DQX1 DDX27 PCBP2 SRA1 ZCCHC7 SRP72 LSM14B ZCCHC2 CPSF4L EIF4A1 RPL28 UBAP2L
